Paper: PMC13479629
Source: Rummagene, which extracts columns of genes from supplementary tables. Genes are given as human symbols even where the study used another organism, and not in the table's order.

Column: gutjnl-75-9-s005.xlsx-Table_S2-GSE242230-Table_S2_DEGs_associated_with_low_CD8_T_cell_infiltration_in_GSE242230
Genes (1388): A2ML1, A4GALT, AADAC, ABCA1, ABCA12, ABCA13, ABCC11, ABCE1, ABHD17A, ABR, ABT1, ACAD9, ACAP2, ACIN1, ACKR3, ACRBP, ACTR2, ACVR1C, ACYP2, ADAM10, ADCY3, ADGRL1, ADGRL3, ADGRV1, ADH5, ADH7, ADI1, ADNP, ADRB2, AGBL5, AGFG1, AHCY, AIG1, AKIRIN2, AKR1C2, AKT3, ALDH16A1, ALDH1A3, ALDH5A1, ALG10, ALG3, ALOX15, ALYREF, AMH, AMN1, ANGEL1, ANKFY1, ANKLE2, ANKRD17, ANKRD35, ANKRD36, ANKRD50, ANKRD6, ANKUB1, ANOS1, ANXA8, ANXA8L1, AOPEP, AP5S1, APOD, ARF6, ARFIP2, ARG2, ARHGAP23, ARHGAP24, ARHGAP28, ARHGAP35, ARHGEF25, ARID1B, ARID3A, ARIH1, ARL4A, ARL4C, ARL4D, ARMC10, ARMH4, ASCC3, ASXL1, ATF5, ATF7IP, ATG3, ATN1, ATOSA, ATP10D, ATP12A, ATP13A3, ATP1B3, ATP2A2, ATP5MF, ATP6V1A, ATP6V1B1, ATP6V1C2, ATP8B1, ATR, ATRAID, ATRN, AUP1, AVEN, B3GNT2, B3GNT7, BAALC, BAIAP2, BARD1, BARX2, BCAS3, BCAS4, BCAT1, BCAT2, BCL11A, BCL7C, BCS1L, BEX3, BHLHE41, BIRC6, BLOC1S6, BLVRA, BMP7, BMPR1B, BNIP2, BNIP3, BNIPL, BOD1, BOLA3, BPIFB1, BPTF, BRAF, BRI3, BRPF3, BST1, BTBD6, C12orf56, C1D, C1QBP, C1R, C1RL, C1S, C1orf122, C1orf53, C2CD4A, C2orf68, C3, C8orf82, CACHD1, CAD, CALD1, CALML3, CALML5, CAMK1D, CAND1, CAP2, CAPN13, CAPNS2, CARM1, CARMIL1, CARNMT1, CASP8AP2, CBLB, CBLL1, CCDC102A, CCDC167, CCDC190, CCDC33, CCDC57, CCDC59, CCDC69, CCDC80, CCDC91, CCND2, CCNQ, CCSER2, CCT7, CD109, CD163L1, CD36, CD4, CD81, CD9, CD99L2, CDC23, CDC42EP3, CDC42EP5, CDCA4, CDH19, CDH26, CDH8, CDK2AP1, CDON, CDV3, CDYL, CEBPB, CEBPD, CEL, CELSR1, CENPP, CEP97, CERCAM, CERS4, CFAP410, CFD, CFH, CFHR3, CHCHD6, CHD3, CHD6, CHGB, CHL1, CHP2, CHPF, CHPT1, CHRM3, CHRNA7, CHST12, CHST14, CHST6, CHST7, CHST9, CHSY1, CISD1, CKAP4, CLCA2, CLCA4, CLDN1, CLEC2B, CLEC2D, CLIP1, CLMB, CLPTM1L, CLSTN3, CLUH, CNOT11, COA1, COBLL1, COCH, COIL, COL1A2, COL22A1, COL4A5, COL4A6, COL6A1, COL6A3, COL7A1, COL8A1, COMMD1, COMMD4, COMT, COPRS, COPS6, COPS7A, COPS7B, COPZ2, COQ3, CORO2A, COX10, COX11, COX5B, CP, CPE, CPEB4, CPLANE1, CPNE2, CPNE3, CPPED1, CPSF2, CREBBP, CRK, CRLF1, CSK, CSNK1G1, CSNK1G2, CSTB, CTCF, CTDNEP1, CTHRC1, CTNNBIP1, CTSB, CTSV, CUEDC1, CUL3, CUL9, CUX1, CX3CL1, CXADR, CXCL1, CXCL13, CXCL6, CXCL8, CYP24A1, CYP2F1, CYP4B1, CYP4X1, DAAM1, DAPL1, DBP, DCAF5, DCAF7, DCAKD, DCBLD1, DCTN1, DCTN4, DCTN5, DCXR, DDR1, DDX1, DDX42, DDX49, DEFB126, DEFB4A, DENR, DEXI, DHRS13, DHRS4, DHRS4L2, DHX33, DHX36, DHX57, DICER1, DIPK1B, DIS3L2, DLG1, DLG5, DLK2, DLL1, DLX5, DLX6, DMD, DMXL2, DNAAF9, DNAH17, DNAJC21, DNM1L, DNMT3A, DNPEP, DOCK1, DPYSL3, DRGX, DSC3, DSP, DTD1, DTNB, DTX3, DUOX1, DUOXA1, DUS1L, DUT, DYNC1H1, DYNC2LI1, E2F6, ECSIT, EDARADD, EDNRA, EEA1, EEF1A2, EEF1AKMT3, EFNB3, EFS, EFTUD2, EGFL7, EGFR, EGR4, EHMT2, EIF1, EIF2AK4, EIF3B, EIF5A, ELAC2, ELAPOR2, ELF5, ELN, ELP5, EMC10, EMG1, EMID1, EML4, ENPP3, ENPP5, ENTPD7, ENTR1, EP300, EP400, EPHA4, EPHB3, EPHB4, EPHX1, ERC1, ERGIC2, ERMP1, ETFA, ETV5, ETV6, EVA1A, EVA1C, EXOC7, EXTL3, EYA2, FABP6, FAF1, FAH, FAHD2B, FAM120B, FAM13A, FAM161A, FAM181B, FAM217B, FAM227B, FAM53B, FAM89A, FANCE, FARS2, FASN, FAT2, FBLN1, FBXO10, FBXO16, FBXO17, FBXO27, FBXO34, FBXO41, FBXO45, FBXW4, FCGRT, FEM1A, FERRY3, FGD1, FGF11, FGFBP1, FGFR1, FGFR2, FGFR3, FHIP1A, FKBP15, FKBP4, FLCN, FMO4, FN1, FOSL2, FOXA1, FOXC1, FOXD1, FOXK2, FOXM1, FOXN3, FOXO3, FOXRED2, FRMD6, FST, FSTL1, FSTL4, FZD6, GAA, GABBR1, GABRA3, GABRE, GABRG2, GALNT1, GALNT14, GALNT6, GAMT, GAN, GAPDH, GAS2L1, GBP6, GCAT, GCDH, GCFC2, GDF11, GEMIN4, GEMIN6, GIGYF1, GINM1, GJA1, GJB5, GJB7, GLI3, GLIPR1, GLIPR2, GM2A, GMCL1, GMPS, GNAL, GNAS, GNB2, GNGT1, GNPTAB, GOPC, GPBP1, GPC4, GPNMB, GPR37, GPR87, GPSM1, GRAMD1C, GRHL1, GSDMC, GSK3A, GSK3B, GSS, GSTA4, GTF3C1, GUCY1A1, GXYLT2, GYS1, H1-10, H1-4, H2AJ, H2AZ2, H4C11, HADHA, HADHB, HAPLN3, HBP1, HBS1L, HCAR2, HCAR3, HDAC3, HDGFL2, HECW2, HES2, HEXD, HEY1, HFE, HIF1A, HK1, HLTF, HMBOX1, HMCES, HMGA2, HNRNPD, HNRNPUL1, HOMER3, HOXC13, HS3ST3B1, HS3ST6, HS6ST1, HSD17B10, HSD17B8, HYCC1, ID1, IDH2, IER2, IER5, IER5L, IFT25, IGF1R, IGF2BP2, IGF2R, IGFBP7, IGSF10, IKBIP, IKZF2, IL1R1, IL20RB, IL27RA, IL36G, ILDR1, ILF3, ILRUN, ING2, INHBA, INSR, INVS, IPO8, IQANK1, IRAG2, IRAK3, IRF6, IRX3, IRX5, ISOC2, ISYNA1, ITFG2, ITGAE, ITGB1BP1, ITGB8, ITPKB, ITPKC, ITPRIPL2, IVL, JAG2, JARID2, JUNB, KAT6B, KATNBL1, KCMF1, KCNG1, KCNJ2, KCNS3, KCTD11, KCTD15, KCTD20, KDELR1, KDM6B, KHDRBS3, KIAA1586, KIDINS220, KLC3, KLHL13, KLHL24, KLHL42, KLHL5, KLHL9, KMT2B, KMT5A, KRAS, KRCC1, KREMEN1, KRT10, KRT14, KRT16, KRT4, KRT6B, KRT81, KRTAP4-1, KSR1, LAMB1, LAMTOR4, LAPTM4A, LARP6, LATS1, LCLAT1, LDAH, LENG8, LIMK2, LIN7B, LLGL1, LMAN2L, LMTK2, LOC102724197, LOXL4, LPCAT3, LRATD1, LRG1, LRIG1, LRP3, LRP6, LRRC36, LSP1, LTA4H, LTB4R, LTBP2, LTN1, LYPD3, LYRM2, LZTS2, M6PR, MAF, MAGED1, MAGED2, MAGOHB, MAN2B1, MAN2C1, MAP3K4, MAP3K7, MAP4K3, MAPK10, MAPK12, MAPK14, MARCKS, MARK1, MBD2, MBD4, MBLAC1, MCC, MCFD2, MCL1, MCRIP1, MCTP1, MED13L, MED21, MED23, MED31, MEIS1, MEIS3, MEMO1, MEPCE, METTL25, METTL27, MFAP2, MFGE8, MGAT5, MGST1, MIEF1, MINDY2, MIS18A, MISO1, MLLT1, MMAB, MMP10, MMP21, MMP24OS, MNAT1, MOGS, MOSPD3, MPND, MPP7, MPPED2, MPV17L, MRC2, MRGBP, MRI1, MRPL18, MRPL19, MRPL28, MRPL40, MRPL42, MRPL46, MRPL51, MRPS24, MRPS28, MRPS30, MRPS35, MRPS5, MRTFB, MSH2, MSL3, MSMB, MSMO1, MSX1, MTCL2, MTERF1, MTG1, MTIF2, MTMR1, MTMR4, MTSS2, MTX2, MUC16, MXRA7, MYCN, MYH10, MYL6B, MYNN, MYO9A, MZT2B, NAGK, NAT14, NBEA, NCKAP5L, NCOA1, NCOA4, NCOA7, NCOR2, NDEL1, NDNF, NDRG1, NDST1, NDUFA8, NDUFA9, NDUFAF1, NDUFAF7, NDUFB2, NDUFB4, NEB, NECAP1, NECTIN1, NECTIN3, NEK11, NELL2, NEO1, NF2, NFAT5, NFIL3, NFKB1, NHERF1, NIPBL, NIPSNAP1, NKAIN2, NKX2-5, NLGN2, NMNAT3, NOL10, NOL8, NOTCH1, NOTCH3, NPC2, NPPC, NRG1, NRG2, NRIP1, NSD1, NT5C3B, NTN1, NTS, NUAK1, NUAK2, NUBPL, NUCLEOLIN, NUDT1, NUDT9, NUP153, NUP155, NUP62, NUPR1, NXN, NXPH4, NXT2, OAT, OAZ2, OBSL1, OGFRL1, OLFM2, OOEP, OPA1, OR7C1, OSR1, OTX1, PA2G4, PABIR1, PABPN1, PALM, PANX2, PARG, PAX9, PAXBP1, PBX2, PCDHB14, PCDHB16, PCDHB3, PCDHB9, PCDHGB2, PCGF3, PCMT1, PCP4L1, PCYOX1, PCYT1A, PDCD7, PDE1A, PDE6D, PDE9A, PDIA6, PDP1, PDS5A, PDXK, PDZD2, PECAM1, PEG10, PELP1, PEX13, PEX3, PEX5, PEX6, PFN2, PGAM1, PGF, PGM2, PHB2, PHC1, PHC3, PHF2, PHF20L1, PHF23, PHLDA3, PHLPP1, PHTF2, PHYKPL, PIP, PITPNA, PITX1, PKP1, PLCB1, PLEKHA5, PLEKHG4B, PLEKHG6, PLEKHG7, PLEKHH2, PLEKHO1, PLP2, PLPP1, PLSCR3, PLXNB3, PLXND1, PMP22, PMPCB, PODNL1, POLE4, POLR1A, POLR1G, POLR2A, POLR2J, POLR2J2, POLR3H, POMK, PON2, PON3, POP5, POP7, POU6F2, PPAT, PPFIBP1, PPIL4, PPM1G, PPP1CB, PPP1R13B, PPP1R35, PPP2R2D, PPP2R3A, PPP2R5C, PPP4R1, PPP4R4, PPP6R1, PRADC1, PRAME, PRDM12, PRDM8, PREB, PREPL, PRICKLE3, PRKACA, PRKAR1B, PRKDC, PRKRIP1, PRNP, PRODH, PROM2, PRP4K, PRPF40B, PRPF8, PRPS2, PRR14L, PRRX2, PRSS27, PSMA6, PSMB11, PSMD11, PSMD2, PTEN, PTH2R, PTHLH, PTK7, PTN, PTOV1, PTPN13, PTPN6, PTPRQ, PTPRZ1, PUM2, PUM3, PURA, PURB, PUS7, PUS7L, PYGL, QTRT2, R3HDM1, RAB10, RAB1A, RAB21, RAB31, RAB38, RABGAP1, RAI14, RALGAPA2, RAMP2, RANBP1, RASSF8, RASSF9, RBAK, RBBP6, RBM25, RBM48, RBP1, RCN2, RDH10, RDH14, REL, RERG, REV1, RFC2, RFTN2, RGCC, RGMA, RGS12, RGS6, RHCG, RHNO1, RHOV, RILPL1, RIMKLB, RIMOC1, RING1, RINT1, RMP64, RNASEH1, RNF167, RNF168, RNF175, RNF19A, RNF20, RNF217, RNF7, ROBO1, RORA, RPA1, RPAP1, RPL7L1, RRAGD, RREB1, RRP1, RRP1B, RUNX1, RUNX2, RUVBL1, RXYLT1, RYK, S100A12, S1PR5, SAA1, SAA2, SAE1, SALL2, SAMTOR, SAP30L, SARDH, SAT2, SAXO2, SCD5, SCNN1B, SCO1, SCPEP1, SDC1, SDC2, SDHAF3, SDK1, SECISBP2L, SELENOO, SEMA3A, SEMA3D, SEMA3F, SEMA4A, SEMA4B, SENP2, SENP6, SERPINB11, SERPINB4, SERPINB5, SERPINE1, SERPINF1, SERPINF2, SERTAD4, SF3B5, SFN, SFT2D2, SFXN2, SGCE, SGK1, SGSM2, SH3BP1, SH3PXD2A, SH3PXD2B, SHC4, SHOX2, SHROOM2, SIAH2, SIK1, SIN3B, SIX1, SIX2, SIX4, SKIC8, SKIL, SLC12A9, SLC15A2, SLC1A5, SLC22A17, SLC24A3, SLC25A28, SLC25A36, SLC26A2, SLC2A3, SLC2A4RG, SLC2A9, SLC35D4, SLC35F6, SLC38A2, SLC49A4, SLC4A1AP, SLC52A1, SLC5A12, SLC60A2, SLC6A14, SLC71A2, SLCO1A2, SLCO1B3, SLF2, SLFN5, SLITRK6, SLX9, SMARCA1, SMARCA2, SMARCA4, SMARCD2, SMARCD3, SMC6, SMCR8, SMG6, SMIM10L1, SMIM30, SMIM31, SMIM8, SNAI2, SNCAIP, SNF8, SNRNP70, SNTA1, SNX17, SNX3, SNX31, SOCS3, SORD, SOS1, SOX15, SOX2, SOX7, SPAG17, SPARC, SPARCL1, SPAST, SPECC1L, SPEG, SPOCK3, SPPL3, SPRR1B, SPRR2A, SPRR2D, SPRR2F, SPRR3, SPRY1, SPTSSA, SRPK2, SRRM3, SRSF3, SRSF9, SSBP4, SSH1, SSPN, ST6GAL1, ST6GALNAC2, STAG1, STAG2, STAMBP, STAT2, STC1, STC2, STEAP1, STEAP2, STIM2, STK38, STON1, STON2, STRA6, STRAP, STRN, STRN3, STRN4, STX19, STX6, STX8, STXBP5L, SUCLG1, SUGP2, SULF2, SUPT7L, SUSD4, SUZ12, SVEP1, SYNCRIP, SYT1, SYT17, SYT2, SYTL3, TAB2, TAF1B, TAF6, TANC2, TBC1D2, TBC1D32, TBCK, TBL1X, TCF7L1, TCFL5, TCIM, TEAD2, TEAD3, TET1, TET2, TET3, TFAP2A, TFDP2, TFG, TGFB3, THADA, THAP11, THAP5, THBD, THNSL2, TIFA, TIMCC, TIMM22, TIMM8A, TIMM9, TINCR, TLCD3A, TLE2, TLE3, TLR2, TLR5, TMEM11, TMEM121, TMEM131, TMEM150C, TMEM160, TMEM161A, TMEM18, TMEM203, TMEM237, TMEM238, TMEM40, TMEM41A, TMEM45A, TMEM65, TMPRSS11A, TMPRSS11D, TMPRSS11E, TNC, TNFRSF13C, TNFRSF18, TNFRSF19, TNFRSF1A, TNFSF10, TNIP3, TNK1, TNNI3, TNNT1, TNRC18, TP53, TP53BP1, TP53I3, TP63, TPBG, TPD52L1, TPI1, TPPP, TPST1, TPST2, TRAPPC10, TRAPPC14, TRAPPC6B, TREM1, TRIB1, TRIB2, TRIM2, TRIM26, TRIM32, TRIM56, TRIP12, TRMT10C, TRRAP, TSGA10, TSHZ3, TSPAN10, TSPAN7, TSPAN9, TSPOAP1, TSR1, TSR3, TSTD2, TTC19, TTC27, TTC3, TTC39B, TTC9, TTL, TUBD1, TULP3, TULP4, TUSC1, TXNDC5, TXNL4A, TYRP1, UBAC1, UBAP2, UBE2E2, UBE2H, UBE2L3, UBE2M, UBE2O, UBE2Q2, UBE2S, UBE3A, UBR3, UBR5, UBTD2, UBXN2A, UBXN7, UFD1, UFL1, UHRF2, ULBP2, UMPS, UNC50, UNG, UNK, UPF1, UPK1B, URI1, USP22, USP31, USP34, USP37, USP39, USP43, USP46, USP5, USP51, UXT, VAV1, VCF2, VLDLR, VMO1, VMP1, VPS13B, VPS37D, WDCP, WDR11, WDR35, WDR5, WDR72, WDR81, WHAMM, WNK1, WNT5A, WNT5B, WNT7B, WRNIP1, WTAP, WWTR1, XPO1, XRN1, YBX3, YEATS2, YWHAE, ZBTB22, ZBTB4, ZDBF2, ZG16B, ZHX1, ZNF12, ZNF121, ZNF160, ZNF18, ZNF266, ZNF268, ZNF280D, ZNF3, ZNF32, ZNF322, ZNF358, ZNF384, ZNF385A, ZNF431, ZNF433, ZNF440, ZNF467, ZNF512B, ZNF551, ZNF579, ZNF581, ZNF594, ZNF618, ZNF629, ZNF638, ZNF639, ZNF641, ZNF644, ZNF703, ZNF749, ZNF750, ZNF771, ZNF787, ZNF830, ZNF862, ZNG1B, ZNG1E, ZNRF1, ZRANB1, ZSCAN21, ZSWIM4, ZXDC, ZZEF1
